Paper: PMC11560462
Gene lists read by software from the paper's tables and supplementary files (Rummagene). Names were converted to human gene symbols, whatever the organism studied; row order is not kept.

Column: Table1.xlsx-Table_S1-Table_S1_Differentially_expressed_genes_DEGs_of_classical_monocytes_and_intermediate_monocytes
Genes (121): ABHD5, AGTRAP, AHNAK, AHR, ALDH2, ANXA1, AP1S2, APLP2, ARHGAP26, ARHGEF40, ASGR1, ATF3, BLVRB, BST1, BTG2, CAPG, CCL3, CCL3L1, CCNL1, CCR1, CD14, CD36, CD93, CDA, CEBPD, CKAP4, CLEC4E, CREB5, CRTAP, CSF3R, CSTA, CTSD, CXCL8, CYP1B1, DMXL2, DUSP1, DUSP6, EGR1, EIF4A1, ENTPD1, EREG, FBXL5, FCN1, FOS, FOSB, FPR1, G0S2, GABARAP, GAS7, GCA, GLUL, GPCPD1, GRN, HBEGF, IER2, IER3, IL17RA, IL1B, IRS2, ITGAM, KCTD12, KDM6B, KLF10, KLF4, KLF6, LGALS2, LRP1, LRRK2, LYZ, MCL1, MEGF9, MGST1, MNDA, MS4A6A, MXD1, MYADM, NABP1, NAIP, NAMPT, NCF1, NFKBIA, NLRP3, NR4A2, NRGN, NUP214, OGFRL1, PGD, PLBD1, PLXDC2, PPP1R15A, PTAFR, PTGS2, PTPRE, RAB11FIP1, RASSF4, RBP7, RGS2, RNASEK, S100A10, S100A12, S100A8, S100A9, SDCBP, SGK1, SIRPA, SOD2, SRGN, TALDO1, TLR2, TMEM170B, TMEM176A, TNFAIP2, TREM1, TRIB1, UBE2D1, VCAN, VIM, VMP1, YBX3, ZFP36, ZFP36L1

Column: Table1.xlsx-Table_S1-Unnamed_1
Genes (93): ABI3, ADGRE2, ADGRE5, AIF1, AP2A1, APOBEC3A, ATP1B3, BATF3, BCL2A1, BID, C1QA, C5AR1, CALHM6, CAMK1, CDKN1C, CEBPB, CFD, CKB, COTL1, CSF1R, CSTB, CTSC, CTSL, CX3CR1, DOK2, FAM110A, FCER1G, FCGR3A, FLNA, FTL, GCH1, GPBAR1, HCK, HES4, HMOX1, IER5, IFITM3, INSIG1, LFNG, LILRA5, LILRB1, LILRB2, LRRC25, LST1, LYN, LYPD2, LYST, MAPKAPK3, MARCKS, MBD2, MS4A7, MSN, MT2A, MTPN, MTSS1, MYO1G, NAAA, NAP1L1, NR4A1, OAS1, PECAM1, PIK3AP1, PILRA, PLAGL2, POU2F2, PRELID1, PSAP, PTPN6, RAB10, RABGAP1L, RHOC, RNASET2, RNF144B, RRAS, SAT1, SERPINA1, SIGLEC10, SLC2A6, SNX18, SPI1, SPN, STXBP2, TCF7L2, TESC, TIMP1, TNFRSF1B, UNC119, VAMP5, VASP, WARS1, WASF2, ZBTB7A, ZNF703

Column: Table1.xlsx-Table_S2-Table_S2_Instrumental_variables_IVs_used_in_MR_analysis
Genes (202): ABHD5, ABI3, ADGRE2, ADGRE5, AGTRAP, AHNAK, AHR, AIF1, ALDH2, ANXA1, AP2A1, APLP2, APOBEC3A, ARHGAP26, ARHGEF40, ASGR1, ATF3, ATP1B3, BATF3, BCL2A1, BID, BLVRB, BST1, BTG2, C1QA, C5AR1, CALHM6, CAMK1, CAPG, CCNL1, CCR1, CD14, CD36, CD93, CDA, CDKN1C, CEBPB, CEBPD, CFD, CKAP4, CKB, CLEC4E, COTL1, CREB5, CRTAP, CSF1R, CSF3R, CSTA, CSTB, CTSC, CTSD, CTSL, CX3CR1, CXCL8, CYP1B1, DMXL2, DOK2, DUSP1, DUSP6, EGR1, EIF4A1, ENTPD1, EREG, FAM110A, FBXL5, FCER1G, FCGR3A, FCN1, FOS, FOSB, FPR1, FTL, G0S2, GAS7, GCA, GCH1, GLUL, GPBAR1, GPCPD1, GRN, HBEGF, HCK, HES4, HMOX1, IER2, IER3, IER5, IFITM3, IL17RA, IL1B, INSIG1, IRS2, ITGAM, KCTD12, KDM6B, KLF10, KLF4, KLF6, LFNG, LGALS2, LILRA5, LILRB1, LILRB2, LRP1, LRRC25, LRRK2, LST1, LYN, LYPD2, LYST, LYZ, MAPKAPK3, MBD2, MCL1, MEGF9, MGST1, MNDA, MS4A6A, MS4A7, MSN, MT2A, MTPN, MTSS1, MXD1, MYADM, MYO1G, NAAA, NABP1, NAIP, NAMPT, NAP1L1, NCF1, NFKBIA, NLRP3, NR4A2, NRGN, NUP214, OAS1, OGFRL1, PGD, PIK3AP1, PILRA, PLAGL2, PLBD1, PLXDC2, PPP1R15A, PRELID1, PSAP, PTAFR, PTGS2, PTPRE, RAB10, RAB11FIP1, RABGAP1L, RASSF4, RBP7, RGS2, RHOC, RNASEK, RNASET2, RNF144B, RRAS, S100A10, S100A12, S100A8, S100A9, SAT1, SDCBP, SERPINA1, SGK1, SIGLEC10, SIRPA, SLC2A6, SNX18, SOD2, SPI1, SPN, SRGN, STXBP2, TALDO1, TCF7L2, TESC, TLR2, TMEM170B, TMEM176A, TNFAIP2, TNFRSF1B, TREM1, TRIB1, UBE2D1, UNC119, VAMP5, VASP, VCAN, VIM, VMP1, WASF2, YBX3, ZBTB7A, ZFP36, ZFP36L1, ZNF703

Column: Table1.xlsx-Table_S3-Table_S3_Detailed_results_of_MR_analysis
Genes (23): AIF1, ANXA1, BID, CALHM6, CCNL1, CTSC, GLUL, HES4, IFITM3, LRRC25, LYZ, MGST1, NCF1, NR4A2, OGFRL1, RNASET2, SDCBP, SLC2A6, TALDO1, TREM1, UBE2D1, VAMP5, VIM

Column: Table1.xlsx-Table_S4-Table_S4_Results_of_Cochran_s_Q_test
Genes (19): AIF1, ANXA1, BID, CALHM6, CTSC, GLUL, HES4, IFITM3, LRRC25, LYZ, MGST1, NCF1, OGFRL1, RNASET2, TALDO1, TREM1, UBE2D1, VAMP5, VIM

Column: Table1.xlsx-Table_S5-Table_S5_Results_of_MR-Egger_intercept_test
Genes (18): AIF1, ANXA1, CALHM6, CTSC, GLUL, HES4, IFITM3, LRRC25, LYZ, MGST1, NCF1, OGFRL1, RNASET2, TALDO1, TREM1, UBE2D1, VAMP5, VIM

Column: Table1.xlsx-Table_S6-Unnamed_1
Genes (13): AIF1, BID, GLUL, HES4, IFITM3, LRRC25, LYZ, MGST1, NCF1, NR4A2, OGFRL1, RNASET2, TREM1

Column: Table1.xlsx-Table_S8-Table_S8_Colocalization_results_between_eQTLs_and_GWAS
Genes (22): AIF1, ANXA1, BID, CALHM6, CCNL1, CTSC, GLUL, HES4, IFITM3, LRRC25, LYZ, MGST1, NCF1, NR4A2, RNASET2, SDCBP, SLC2A6, TALDO1, TREM1, UBE2D1, VAMP5, VIM
